Paper: PMC10874382
Source: Rummagene, which extracts columns of genes from supplementary tables. Genes are given as human symbols even where the study used another organism, and not in the table's order.

Column: 41467_2024_45855_MOESM1_ESM.pdf-32-Unnamed_5
Genes (17): BST1, BTN3A2, COCH, DNASE1, DOCK4, DUSP19, FAIM, GNE, HAUS8, KCNH6, NPSR1, PLAGL2, PLXDC2, SI, SLC2A5, SLC5A12, ZNF726

Column: 41467_2024_45855_MOESM1_ESM.pdf-33-CD19
Genes (11): ABI3BP, C8A, FCRLA, MAPKAPK5, PAX5, PLD1, PTGFR, SCARB1, SIGLEC8, SLC1A3, SULT1B1

Column: 41467_2024_45855_MOESM4_ESM.xlsx-Supplementary_Data_9-Unnamed_5
Genes (37): AGO1, APPL1, AQP3, C9orf78, CATSPERB, CGRRF1, CSDE1, EIF1AD, ENTPD3, EPC2, FAM13B, GABPA, GIGYF2, GMCL1, GTF3C2, HIRIP3, HNRNPH3, HYAL1, LSM14A, MBNL1, MME, MROH6, MUC1, MUC4, PCBP2, PQBP1, RASAL1, RBBP5, REPS1, RNF220, RPRD2, SMARCA2, SMARCD1, SMC3, UBL7, UBTF, ZRANB1

Column: 41467_2024_45855_MOESM4_ESM.xlsx-Supplementary_Data_9-Unnamed_10
Genes (43): ADAMTS2, CA9, CBX7, CCNO, CD177, CDHR1, CDIP1, COL3A1, DEAF1, EEF2K, FAM13B, FCN3, FOXQ1, GABPA, GMPR, IFI6, KCNE3, KLHL36, LPL, LRRC32, MBNL1, MBTD1, MROH6, MSX2, MT1A, MYLIP, NCALD, NXPE4, PAQR5, PIK3R3, PSAT1, RAPGEF4, RPRD2, RPS6KA2, SAA1, SLC19A1, SLC4A11, SRPX2, TNS3, ZG16B, ZNF383, ZNF439, ZSWIM5

Column: 41467_2024_45855_MOESM4_ESM.xlsx-Supplementary_Data_9-Unnamed_15
Genes (42): ABCB11, ABCC3, AGT, AHCYL2, APOM, AQP3, CA1, CA2, CAPN2, CD82, CDKN2AIP, CLMN, DPP7, ENTPD3, FAR1, KCNJ2, LGALS2, LIMK2, LRRC31, MGLL, MME, MUC1, NXPE2, PCBP2, PIGH, PLCD3, PLEKHG3, PPCDC, PQBP1, PRPF6, PRSS23, RIMKLA, RNF220, SAFB, SFXN3, SLC16A1, SLC6A20, SLC6A6, SMC3, TFCP2L1, TFEC, TMEM92

Column: 41467_2024_45855_MOESM4_ESM.xlsx-Supplementary_Data_9-Unnamed_20
Genes (59): ABHD14B, ADAM28, ADORA1, ANGPTL2, ANKRD27, APOM, AUP1, C6orf136, CD300A, COL18A1, CRABP1, CTHRC1, EAPP, EIF1AD, ENG, FBXO3, GIT1, GPR160, HNRNPH3, HSPA6, JAKMIP1, LILRA1, LPL, LRRC28, LST1, METTL25B, MMP14, MMP2, NCF2, NCK2, NFS1, NID1, NRG1, OLFML2B, OSMR, PCBP2, PDPN, PTAFR, PTPN13, RGS18, RNF167, RRAS2, S100A3, SEMG1, SIRPB2, SLC2A3, SLC5A12, SLC9B2, SORBS3, SRPX2, STRIP2, TBXAS1, TEX264, TMEM132A, TRIB2, VAMP2, VASH1, VSIG1, VWF

Column: 41467_2024_45855_MOESM4_ESM.xlsx-Supplementary_Data_9-Unnamed_26
Genes (48): ABCB7, ADH6, ADPRHL1, AMT, BDH2, CACNA2D4, CHST13, CIAO1, CLNS1A, CMTM4, CRLS1, DAPP1, DDX49, DEAF1, ECI1, EIF3L, EPHX1, FAM20B, FAR1, GFM1, GTF3C2, HSD17B8, KLHDC3, LSG1, MOCS1, NCK2, PEBP1, PFKL, PGAP2, PMPCB, POLRMT, POMGNT1, PQBP1, PRADC1, PSKH1, SCAPER, SLC19A1, SLC19A3, SLC35G1, SLC39A14, SLC39A5, SRSF8, TEX264, THRA, TMEM192, TMTC4, USP7, ZNF219

Column: 41467_2024_45855_MOESM4_ESM.xlsx-Supplementary_Data_11-Unnamed_5
Genes (25): AHR, CCL4, CD274, CLEC4D, CLEC6A, CNTFR, DUSP4, FBXO6, FCAR, FRMD1, GPR84, HCAR3, ICAM1, IFNG, IL1A, JAK2, LAP3, LYN, MROH7, MT1G, MT1H, MT1M, NOX4, PROK2, STAT1

Column: 41467_2024_45855_MOESM4_ESM.xlsx-Supplementary_Data_11-Unnamed_10
Genes (24): BTN3A1, BTN3A3, CPNE2, ENTREP2, GFOD2, GUCA2B, IGSF9, IL1R2, ITGA2, KCNK5, LPIN1, MT1E, MT1F, MT1G, MT1H, MT1M, PAQR5, RAPGEFL1, RFX5, SLC52A3, TMEM63C, TMPRSS3, TPK1, ZMYND15

Column: 41467_2024_45855_MOESM4_ESM.xlsx-Supplementary_Data_11-Unnamed_15
Genes (22): AGAP1, ATPAF1, FAM168B, FBXL3, FZD5, GABPA, IARS2, IL6R, LCMT1, MED29, NIPAL3, PSKH1, PUM2, RBBP5, RXRA, SACM1L, SLC25A29, ST13, UBL7, XYLT1, YY1, ZFP91

Column: 41467_2024_45855_MOESM4_ESM.xlsx-Supplementary_Data_11-Unnamed_20
Genes (26): ACVR1, CD274, CD55, CDC27, CSF3, ERI1, GBP1, GOLT1B, HCAR2, HLA-F, IFI44, IFI6, KRT7, NAMPT, PFKFB3, RUNX1, SLC25A34, SLC6A14, SPCS3, TAP1, TMEM165, TNIP3, TRIM69, WFIKKN1, WNT2, ZFP3

Column: 41467_2024_45855_MOESM4_ESM.xlsx-Supplementary_Data_11-Unnamed_25
Genes (25): ALDOB, ATP10D, BRINP2, CDK20, DUOX2, DUOXA1, DUOXA2, ENKUR, FMO3, KRT6A, LPCAT1, LYN, NFKBIZ, ODF2L, PIK3R3, PLA2R1, PMAIP1, PSPN, RND1, SEC14L1, SLC26A2, SMOX, TPK1, ZC3H12A, ZFP3

Column: 41467_2024_45855_MOESM4_ESM.xlsx-Supplementary_Data_11-Unnamed_30
Genes (23): ADAMTS2, ANK3, CABLES1, CATSPERB, CHMP4B, COL15A1, COL18A1, COL6A3, EIF1AD, GPR4, GUCA2B, HNRNPH3, HTRA1, ITGA8, PLVAP, RING1, SLC4A11, SORBS3, TMEM170A, TMTC1, UBE2Q1, VWF, XYLT1

Column: 41467_2024_45855_MOESM4_ESM.xlsx-Supplementary_Data_13-Supplementary_Data_13_Individual_pairwise_gene-bacteria_associations_adjusted_P_0_05_linear_regression_t_test
Genes (53): A1CF, ACVR1B, ADAMTS7, ALDOB, ARHGAP35, AUP1, C2orf72, CD274, CD82, CD9, CLEC4D, COL18A1, CRABP1, CRKL, EFCAB14, FAM20B, GUCA2A, HNRNPH3, IL1R2, ITGA2, ITGA8, KIAA1191, LDLRAP1, LRRC31, MARVELD1, MT1H, NEURL1B, NRIP1, PCBP2, PDPK1, PLVAP, PPM1A, PQBP1, PSKH1, PUM2, RNF5, RSBN1, SERINC1, SFXN3, SLC4A11, SLC6A20, SLC7A11, SMAD4, SMARCD1, ST13, TMEM92, TMPRSS3, VEZF1, WSCD1, YY1, ZBTB7C, ZNF317, ZNF664

Column: 41467_2024_45855_MOESM4_ESM.xlsx-Supplementary_Data_15-Unnamed_7
Genes (532): ABCB7, ABHD4, ABRACL, ACADS, ACOT1, ACOT2, ACP5, ACSL1, ACTR6, ADAMDEC1, ADPRH, AGT, AGXT, AIM2, AK1, AKNA, ALDH2, ALOX5, ALPP, AP1G1, AP2S1, APBB1, APOE, ARHGAP1, ARHGAP31, ARHGDIB, ARHGEF6, ARPC1A, ARPC4, ASH2L, ATP1B3, ATP6V0D2, AUH, AURKAIP1, B3GAT3, BAG1, BANK1, BCL2, BCR, BEND4, BHMT, BMP5, BRMS1, BTK, BTLA, C16orf54, C18orf21, C1orf116, C1orf122, CAD, CAMK4, CBFA2T3, CCDC177, CCDC28A, CCL23, CCNA1, CCNI2, CD160, CD180, CD19, CD1C, CD1E, CD22, CD27, CD300A, CD37, CD4, CD48, CD5, CD69, CD79A, CD79B, CD84, CD8A, CDADC1, CDC42, CDCA7, CDH3, CELSR1, CEP68, CERS3, CFL1, CHCHD2, CHCHD4, CHCHD5, CHIT1, CHMP2A, CHMP5, CHRM2, CHST1, CHST8, CHSY3, CILP2, CKMT1A, CLCN1, CLEC17A, CLEC2B, CLIC2, CLIP4, CLMB, CLTA, CNIH1, CNIH4, CNTLN, COASY, COL4A4, COL9A1, COLEC10, COLEC12, COMMD4, COMMD5, COPE, COPG1, COQ10B, COX4I1, COX5B, COX6A1, COX6B1, COX7C, COX8A, COXFA4, CROCC, CSF2RB, CSRP1, CTCFL, CTDNEP1, CTDP1, CTSK, CTSW, CXCL14, CXCR4, CYB561D2, CYBB, CYFIP2, CYP27B1, CYP2U1, CYP7B1, DACT2, DAP3, DBI, DCTN3, DECR1, DENND2D, DHRS7B, DNAJC1, DNASE1L3, DOCK10, DOCK8, DOK3, DPEP2, DQX1, DUSP2, DUSP3, DYNC1LI1, EFNB3, EIF2AK1, EIF2B4, EIF3K, ELK3, ELOF1, ELP6, EMC7, EMX1, EPHB3, ERCC5, ETFA, ETV3, EVL, FAHD1, FAM149B1, FAM163A, FAM177A1, FAM216B, FAM50A, FBLN1, FBP2, FBXL15, FBXO33, FCHO1, FCRL2, FCRL3, FCRL5, FCRLA, FDX1, FLI1, FLRT2, FLT3, FOLR2, FOXJ3, FRG1, FRMPD3, FUNDC2, FXYD5, GAA, GADL1, GALNT10, GBGT1, GCSAM, GGA2, GID8, GIMAP5, GIMAP7, GLI1, GLRX5, GMFG, GML, GMPPA, GNG11, GNG5, GNG7, GNPTG, GOLGA5, GOLGA6L4, GP1BA, GPC6, GPKOW, GPNMB, GPR132, GPR34, GPR42, GPR63, GPSM3, GRIA4, GSN, GSTCD, GSTM5, GSTZ1, GTF2B, GTF3C6, GUSB, GZMM, HAS2, HAS3, HAVCR2, HCST, HINT2, HMCES, HMCN2, HMGCL, HMGXB4, HOXA10, IAH1, ICAM2, IDE, IFFO1, IGFL3, IKZF1, IL17REL, IL18, IL21R, IL34, INPP5B, INSL4, IP6K1, IRF4, ISCA1, ISLR, ITGB7, ITPKA, JAGN1, KCNC4, KCNH3, KCNQ5, KCNT2, KCTD18, KIAA1217, KIF21B, KIF3B, KLF3, KLHL1, KLHL6, KLHL7, KLRD1, L3HYPDH, LAD1, LAIR1, LAPTM5, LAX1, LIAS, LINGO4, LRRC8A, LRRC8C, LSP1, LTA, LTAP1, LYSET, MAN1B1, MAN1C1, MAPK8, MDFIC, MDH1, MED10, MED24, MED7, METRN, MFSD11, MKKS, MLF2, MLYCD, MPC1, MRFAP1, MRPL14, MRPL21, MRPL23, MRPL27, MRPL28, MRPL41, MRPS11, MRPS22, MS4A1, MS4A14, MSL1, MTIF2, MTR, MUL1, MVB12A, NACC2, NAP1L1, NBEA, NCKAP1L, NCOR2, NDUFA6, NDUFB10, NDUFS2, NDUFS3, NDUFS4, NFAM1, NIT1, NLGN4X, NOAZFP, NPAS2, NPBWR1, NPLOC4, NQO1, NR2F1, NRROS, NUMB, OCA2, OGFRL1, OLA1, OR2AE1, OR4E1, OR52N1, OR7A5, ORAI2, P2RY10, P2RY8, PALD1, PANK2, PAX5, PCMT1, PDCD11, PDE1B, PDGFD, PDLIM5, PERP, PHKB, PIGT, PIK3CG, PKN2, PKNOX2, PLA2G2D, PLB1, PLCB2, PLD4, PLEKHJ1, PMPCB, PNOC, POMC, POSTN, POU2AF1, POU6F1, PPM1D, PPM1M, PPP1R11, PPP1R3F, PRKAR2B, PRKD3, PRPSAP1, PRR13, PRRG2, PSEN2, PSENEN, PSMD13, PTCH2, PTGFR, PTGR2, PTH1R, PTPRO, PTPRS, PUS10, RAB2A, RAB38, RABAC1, RAP1A, RARRES1, RASSF2, RASSF5, RDH5, REV3L, RGS1, RHEBL1, RHOA, RILP, RMDN1, RNASE6, RNF133, RNF7, RPL36AL, RPP25L, RUNX2, S100A10, S100A14, SAP18, SARDH, SBK3, SCAND1, SCARA5, SCARB1, SDHAF1, SDHAF2, SDK2, SDR16C5, SDSL, SEC24C, SERPINB1, SERPINF1, SETBP1, SETDB2, SGPL1, SHC1, SIGLEC1, SIGLEC8, SIRPG, SIT1, SKP1, SLAMF6, SLC25A3, SLC9A9, SLCO5A1, SMARCD2, SMIM12, SMN1, SMURF1, SMYD1, SNAI3, SNX19, SNX7, SOCS2, SPAG7, SPRR2E, SRP14, ST8SIA3, ST8SIA4, STARD9, STK16, STK35, STPG1, STX18, STXBP2, SUCLG2, SURF1, SYCE1L, TAOK3, TBC1D7, TCF7L2, TCTN1, TERF1, TFF2, TGIF2, THEMIS2, TIMMDC1, TIPE2, TLR7, TMEM128, TMEM167B, TMEM242, TMEM255A, TMEM9B, TMIGD2, TNFAIP1, TNFRSF13B, TNFRSF13C, TNFSF11, TNFSF8, TNR, TOX4, TPM1, TPO, TRAF7, TRAPPC1, TRAPPC9, TRIM65, TRPS1, TSLIG1, TSPAN11, TSPAN4, TSPYL4, TST, TTC29, TXLNB, TXN, TXNDC17, UBA1, UBAP1, UBE2E3, UBE2L3, UBL3, UQCRC1, UQCRC2, UQCRFS1, UQCRH, VAV1, VPREB3, VPS25, VPS53, WASF2, WDFY4, WWC3, YAF2, ZBED11, ZBTB32, ZFAND2A, ZFAND6, ZFP90, ZFY, ZMAT1, ZNF107, ZNF331, ZNF35, ZNF787, ZNF850

Column: 41467_2024_45855_MOESM4_ESM.xlsx-Supplementary_Data_16-Supplementary_Data_16_Genes_and_bacteria_associated_with_TNF-α-antagonists_use_reference_non-users_linear_regression_t_test
Genes (903): A1CF, ABCA3, ABCD4, ABHD5, ABI3, ACAA1, ACAA2, ACAD10, ACADVL, ACBD4, ACD, ACO1, ACR, ACSL5, ADAM19, ADARB2, ADCK5, ADCY7, ADPRH, ADPRM, ADRB2, ADTRP, AFF2, AFF3, AGFG1, AIM2, AIRIM, AK7, AKAP5, AKNA, AKR1B1, AMPD3, ANKRD33B, ANKRD6, ANO9, ANXA6, AP1S2, APBB1IP, APLP2, APOBEC1, APOC2, AQP10, ARHGAP25, ARHGDIB, ARHGEF3, ARL4A, ARNT2, ASB1, ASB2, ASF1B, ASIC5, ATAD2, ATM, ATP1A4, ATP6V0A1, ATP6V0A2, ATP6V0E2, ATP7B, ATR, B3GALT6, B3GNT5, B4GALNT1, B4GALT4, BACH2, BAIAP2L2, BANK1, BASP1, BCAS4, BCL2A1, BCL2L15, BCL7A, BDH2, BEND4, BEST4, BFSP2, BLK, BLM, BMP2, BMP7, BMS1, BPTF, BRCA2, BTK, C1S, C3, C5orf63, C8A, C9orf85, CACNA1G, CALML6, CAMK1G, CAMSAP3, CAPN6, CARD11, CBFA2T3, CBFB, CBX4, CBX5, CCDC120, CCDC138, CCDC141, CCDC68, CCDC85A, CCL2, CCL22, CCR4, CCR7, CCR9, CD180, CD1E, CD22, CD37, CD38, CD53, CD79A, CD79B, CD81, CD83, CDC42BPA, CDCA4, CDCA5, CDCA8, CDH11, CDK18, CDK5R1, CDK5RAP2, CELSR1, CEP250, CEP78, CES3, CETP, CFP, CGNL1, CH25H, CHAF1A, CHD6, CHKA, CHRNA4, CHRNA6, CHST12, CHST8, CKAP2L, CLDN16, CLEC17A, CLSPN, CMTM7, CNKSR1, CNN2, CNP, CNPY3, CNR2, CNST, CNTN2, CNTRL, COL11A1, COL19A1, COL22A1, COL4A4, COL8A2, CORO1A, COTL1, CPT2, CR1, CR2, CSF2RA, CSF2RB, CSNK1G3, CST6, CSTA, CSTF2T, CTNND1, CX3CR1, CXCL10, CXCL13, CXCL9, CXCR4, CXCR5, CYBB, CYFIP2, CYLD, CYP2C19, CYP2C9, CYP3A5, CYP4F12, CYSTM1, DAAM1, DAPK2, DCPS, DDX20, DDX31, DENND2D, DGAT1, DHX37, DHX57, DIO3, DIS3L, DKC1, DKK1, DNAH11, DNAJB7, DNASE2, DNMT1, DNMT3A, DOCK2, DOK7, DTX1, DUSP10, DUSP2, EAF2, EARS2, ECHDC2, ELF3, ELFN2, ELK4, ELMO2, ENOX1, ENPP3, EPB41L5, EPM2A, ERCC3, ERCC6L, ERLN, ERV3-1, ESR1, ETFDH, ETS1, EVI2A, EVI2B, EXOSC2, EXOSC5, EXTL1, F13B, FADS2, FADS3, FAIM2, FAM111B, FAM117A, FAM120C, FAM135A, FAM13A, FAM13B, FAM163A, FAM167A, FAM178B, FAM194C, FAM78A, FANCE, FANCI, FBXO5, FBXW8, FCAMR, FCGR2B, FCHO2, FCHSD2, FCRL1, FCRL3, FCRL4, FCRLA, FCRLB, FDCSP, FERMT3, FGD4, FHIP1B, FLI1, FLOT2, FLVCR2, FNBP1, FOXI2, FOXK1, FPGT, FSCN1, FTCD, FUOM, FXYD5, FYN, FZD2, GABARAPL1, GALT, GAS2L3, GBA2, GCLM, GCNT3, GDA, GEMIN5, GGA2, GGNBP2, GIMD1, GJA3, GJA4, GJA9, GJB3, GJB4, GLRA3, GM2A, GNB4, GNG12, GP1BA, GPER1, GPNMB, GPR176, GPR183, GPR37L1, GPSM3, GRK6, GRM8, GRWD1, GSAP, GSDMB, GTPBP1, GUCY1A2, HADHA, HADHB, HBA1, HBA2, HBB, HBG2, HCFC1, HCFC2, HCLS1, HDHD3, HHEX, HIBCH, HIVEP3, HKDC1, HLA-DQB2, HMGB1, HMGB2, HMGN2, HMSD, HOOK2, HSD17B4, HTR3A, HTRA4, HYCC2, ICAM1, ICAM3, IFFO2, IFI16, IGF1R, IGFALS, IGSF10, IGSF9B, IKZF1, IL20RA, IL21R, IL22RA2, IL24, IL27RA, IL34, IL4I1, IMPDH1, INCENP, INHBC, INPP4A, INPP5D, IPMK, IQGAP2, IQSEC1, IRF8, ITGB2, ITIH1, ITIH3, ITPKB, ITPRIP, JADE1, JADE2, JRK, KALRN, KBTBD6, KBTBD8, KCNC4, KCNF1, KCNJ10, KCNK10, KCNN4, KCNQ5, KDM2B, KEL, KIAA0040, KIAA1143, KIF11, KIF20B, KIF3B, KIFC1, KIRREL2, KLF4, KLF9, KLHDC7B, KLHL14, KLHL21, KLHL29, KLHL6, KRCC1, KRI1, KRT36, KRTAP5-9, LAIR1, LAMP3, LAPTM5, LCP1, LCT, LDHB, LFNG, LGALS8, LGALS9C, LGI2, LIG4, LILRB4, LIMD2, LIMK1, LIMS3, LINGO3, LMBR1L, LMNB1, LNPEP, LNX2, LONRF1, LPXN, LRCH1, LRP1, LRP4, LRRC4B, LSAMP, LSP1, LTB, LTBP2, LTF, LTV1, LUZP1, LYAR, LYL1, LYPD3, M6PR, MAK16, MAP3K1, MAP4K3, MAP4K4, MAPKAPK5, MAPRE2, MARCKSL1, MAS1, MBD6, MBOAT4, MCM2, MCM3, MCM4, MCM5, MDGA1, METTL8, MGA, MINPP1, MKLN1, MMP12, MMP25, MMP9, MND1, MOB3A, MOGAT3, MPHOSPH10, MROH2A, MS4A1, MSL1, MSL3, MSN, MST1R, MT-CO2, MT-CO3, MT-CYB, MT-ND4L, MTCL2, MTFR1L, MTSS1, MUC16, MYADML2, MYBL2, MYCBP2, MYO15B, MYO3A, MYO3B, MYO6, MYO7B, N4BP3, NAGK, NAP1L1, NAP1L5, NASP, NAT10, NBN, NCAPD2, NCAPD3, NCAPG, NCAPG2, NCAPH, NCDN, NCF1, NCKAP1L, NCOA3, NDC80, NEIL2, NEK3, NETO1, NFATC1, NFKB1, NGFR, NIN, NIT1, NOL4, NOL8, NOL9, NOLC1, NOP58, NOTCH1, NOXA1, NPAP1, NPAS1, NPFFR1, NPHS1, NPPC, NPRL3, NRM, NSMAF, NTS, NUCLEOLIN, NUDT1, NUF2, NUP155, NUP188, NUP210, NUP62, NUSAP1, ODF2, OLFM1, OLFML2B, ONECUT1, ONECUT2, OPLAH, OR1Q1, ORAI2, ORC1, OSBPL10, OSBPL8, OXCT1, P2RY10, P2RY8, PACS1, PAICS, PALD1, PANK3, PAPPA, PARP1, PARP4, PATZ1, PAX2, PAX5, PCDH15, PCDH20, PCDHAC1, PCDHAC2, PCDHGA6, PCED1B, PCSK5, PDE4A, PDE4C, PDK4, PDX1, PEA15, PEX11A, PFKP, PGAM5, PHACTR1, PHF19, PHF20, PICALM, PIK3AP1, PIK3CD, PIP4K2A, PIP4K2B, PKIA, PKN1, PKN2, PLA2G2D, PLA2G4F, PLA2G5, PLA2G7, PLAC1, PLD1, PLEK, PLEKHA2, PLEKHG1, PLEKHO1, PLIN2, PLXNA1, PLXNC1, POGK, POLA1, POLH, POLR1A, POLR1B, POLR1E, POLR3H, POMC, PON1, PON2, POR, POU2AF1, POU2F2, PPIP5K1, PPM1A, PPM1K, PPP1R16B, PPP1R18, PPP1R9B, PPP2R2C, PREX1, PRIM1, PRKCB, PRKCQ, PRKD3, PRKDC, PRMT6, PRPF19, PRPF4, PRR11, PRR3, PRRC2B, PRRX1, PSIP1, PTAFR, PTGFR, PTPN1, PTPN13, PTPN6, PTPRCAP, RAB5B, RAC2, RARG, RARRES2, RASGRP1, RASSF1, RASSF2, RASSF5, RBBP7, RBKS, RBM38, RBM4B, RCAN3, RCC2, RCL1, RDX, REM1, REV3L, RFK, RFTN1, RGS14, RGS19, RGS9, RHBDF2, RIMBP3, RINL, RIT1, RNASEH2B, RNASET2, RNF103, RNF123, RNF144B, RNF146, RNFT1, RNGTT, ROBO1, RPL4, RPL6, RPL7L1, RRM2, RRP1B, RRP9, RSPRY1, RUNX3, RUVBL1, S1PR3, SACS, SAR1B, SASH3, SAT1, SCARB1, SCOC, SCRN1, SDK2, SDR42E1, SEC14L5, SELE, SELL, SEMA4A, SEMA7A, SEPSECS, SERAC1, SERP2, SERPINA5, SERPINA9, SERPINB9, SERPINF1, SET, SF3A3, SGTB, SH2B2, SH2D3C, SH3GLB2, SH3TC1, SH3YL1, SHCBP1, SIDT1, SIGLEC10, SIGLEC14, SIGLEC5, SIPA1, SIRPB1, SLAIN1, SLAMF7, SLC16A5, SLC1A2, SLC23A2, SLC25A20, SLC27A6, SLC2A6, SLC33A2, SLC35G1, SLC37A1, SLC39A6, SLC41A2, SLC44A2, SMARCB1, SMARCC1, SMC2, SNAP91, SNX10, SNX14, SNX20, SNX29, SNX32, SOCS6, SORCS1, SORCS2, SOS2, SOX5, SP140, SPATC1, SPDL1, SPI1, SPOCK2, SPPL2A, SRM, SSH1, SSTR3, ST3GAL1, ST6GAL1, STAP1, STAP2, STAR, STAT5A, STEAP2, STK10, STX11, STYK1, SULT1A1, SUPT16H, SUV39H1, SWT1, SYNDIG1, SYNE1, TACC1, TACC3, TAF15, TAF4B, TAGAP, TBC1D23, TBL1X, TBL1XR1, TBX3, TCEANC2, TCF19, TCF3, TCF4, TCL1A, TCOF1, TDP1, TENM4, TESC, TF, TFEB, TGIF2, TIFAB, TIGIT, TLR10, TLR3, TLR7, TLX1, TMC5, TMED7-TICAM2, TMED8, TMEM109, TMEM119, TMEM123, TMEM135, TMEM150C, TMEM154, TMEM161B, TMEM163, TMEM17, TMEM178B, TMEM232, TMEM43, TMEM45B, TMF1, TNFAIP2, TNFAIP8, TNFRSF13C, TNFRSF9, TNFSF11, TNR, TNRC6C, TOP1MT, TOPBP1, TOR1AIP1, TP53, TP53BP1, TP63, TPX2, TRAF2, TRAF3, TRAF5, TRAPPC8, TRIM59, TRMT112, TSKU, TSPAN33, TTC9, TTI1, TTPAL, TUBGCP3, TYW3, UBE2C, UBE2S, UBFD1, UBTF, UCP2, UPF2, USP11, USP24, USP27X, UTP20, UTP3, UTRN, VASH2, VAV1, VCAM1, VEGFA, VHLL, VIT, VMP1, VPREB3, VRK1, VRTN, WAS, WASF3, WDFY4, WDR36, WDR4, WDR41, WDR43, WDR44, WDR76, WIPF1, XCR1, XRCC1, YES1, YLPM1, ZBTB1, ZFPM2, ZHX2, ZIK1, ZKSCAN7, ZNF107, ZNF146, ZNF189, ZNF275, ZNF280B, ZNF296, ZNF334, ZNF362, ZNF385A, ZNF43, ZNF430, ZNF469, ZNF496, ZNF549, ZNF589, ZNF618, ZNF658, ZNF740, ZNF80, ZNF813, ZNF880, ZNHIT6, ZSWIM8

Column: 41467_2024_45855_MOESM4_ESM.xlsx-Supplementary_Data_17-Unnamed_7
Genes (283): A1CF, ABCD4, ACAA1, ACAD10, ACADVL, ACBD4, ACO1, ACSL5, ADARB2, ADCK5, ADPRM, AGFG1, AIRIM, AKR1B1, AMPD3, ANKRD6, APLP2, APOBEC1, AQP10, ARL4A, ASB1, ASIC5, ATP6V0A1, ATP6V0A2, ATP6V0E2, ATP7B, ATR, B3GNT5, B4GALNT1, BAIAP2L2, BCL2L15, BDH2, BMP2, C5orf63, C8A, C9orf85, CAPN6, CCDC120, CCR9, CD81, CDK18, CDK5RAP2, CELSR1, CEP250, CEP78, CH25H, CHAF1A, CHD6, CHKA, CHST8, CNN2, CNR2, CNTRL, COL4A4, CSNK1G3, CXCR5, CYP2C19, CYP2C9, CYP3A5, DDX20, DGAT1, DIS3L, DNMT1, DNMT3A, ECHDC2, ELFN2, ELK4, ENPP3, ERCC3, ESR1, ETFDH, EXOSC2, F13B, FADS3, FAM111B, FAM13A, FAM13B, FCHO2, FCRLA, FDCSP, FLOT2, FLVCR2, FNBP1, FOXI2, FTCD, FUOM, GABARAPL1, GALT, GCLM, GCNT3, GDA, GGA2, GIMD1, GJA9, GJB3, GJB4, GNG12, GPER1, GPNMB, GRM8, GSAP, HADHA, HADHB, HCFC2, HIVEP3, HKDC1, HMGB2, HOOK2, HSD17B4, HYCC2, IFFO2, IGSF10, IGSF9B, IL20RA, INHBC, INPP4A, IPMK, IRF8, JADE1, KBTBD8, KCNC4, KCNN4, KIF3B, KLHL29, KRI1, KRT36, LCT, LDHB, LGALS9C, LIMK1, LIMS3, LMBR1L, LNPEP, LNX2, LRCH1, LRP1, LRP4, LSAMP, LUZP1, MAK16, MAP3K1, MAP4K3, MAPKAPK5, MARCKSL1, MBOAT4, MCM3, MINPP1, MKLN1, MOB3A, MOGAT3, MTCL2, MTSS1, MYO3A, MYO6, MYO7B, NAGK, NASP, NCAPG2, NCOA3, NEIL2, NETO1, NIN, NIT1, NOTCH1, NOXA1, NSMAF, NTS, NUP188, ODF2, ONECUT1, ONECUT2, ORC1, OSBPL8, PANK3, PCDH15, PCDH20, PCDHGA6, PCSK5, PDE4A, PDE4C, PDK4, PDX1, PEA15, PGAM5, PICALM, PIK3AP1, PKN2, PLD1, PLIN2, POGK, POLR3H, PON1, PON2, POR, PPIP5K1, PPM1A, PPP1R9B, PRKCB, PRRX1, PTPN1, RARG, RARRES2, RBKS, RCC2, RDX, RGS14, RNF103, RNF123, RNGTT, RPL7L1, RSPRY1, SAR1B, SAT1, SCARB1, SCRN1, SDK2, SEMA4A, SEPSECS, SERP2, SH3GLB2, SH3YL1, SLC23A2, SLC25A20, SLC33A2, SLC35G1, SLC37A1, SLC39A6, SLC41A2, SLC44A2, SNX14, SNX29, SNX32, SORCS1, SOS2, SPDL1, SSH1, STAT5A, STYK1, SULT1A1, SWT1, TAF4B, TBC1D23, TBL1X, TBX3, TCF19, TF, TFEB, TLR3, TLX1, TMC5, TMEM135, TMEM232, TMEM43, TMF1, TOP1MT, TOPBP1, TOR1AIP1, TP53BP1, TP63, TRAF5, TRAPPC8, TSPAN33, TTI1, TTPAL, UBTF, USP11, UTP20, UTP3, UTRN, VASH2, VHLL, YES1, ZFPM2, ZKSCAN7, ZNF107, ZNF280B, ZNF334, ZNF385A, ZNF43, ZNF496, ZNF589, ZNF618, ZNHIT6
